Gene lists read by software from the paper's tables and supplementary files (Rummagene). Names were converted to human gene symbols, whatever the organism studied; row order is not kept.

Genes (584): WNT11 TRMT6 LRIG3 ABCA9 THBD SLF1 E2F7 HSD3B7 CRY1 MINDY1 PIM1 POPDC3 LIF FOXO4 WWC1 ORAI3 THEMIS2 ZNF436 PLPP3 PRRT1 SMC2 APOO GALNT16 LAMA5 BUB1 LRRN4CL ZBTB21 EMC9 HSPA9 TUBA4A NUMBL XRCC2 C11orf87 BKGD TP53I11 MX1 RFC3 EVL GRAMD4 CDKN3 SPDL1 FBN1 EEIG1 MAP10 SLC2A12 SNX21 PDLIM2 KIF18A TMEM161B GPATCH4 ALDH2 NCF2 ST8SIA5 MPP4 H6PD INTS6 PTK7 IDUA ZNF544 WSCD1 PLA2R1 AMT OSR2 BOC GK NFATC4 NPL PNPLA7 CFD ARHGEF3 COQ8A PTPN22 ALDH3A2 C14orf132 COL3A1 MEF2C WDR4 EEF2 OAS2 HKDC1 DNAJC9 CXCL5 PKIG RANGAP1 THY1 FN3K MAPK13 CCR4 KIF4A MTCL3 RASGRF2 LRRC23 CHRD GDPD5 FBN2 NFIX TAF1D PLBD2 NUP35 LRRC37A2 EPGN ING4 MAN2B1 MCOLN2 CHPF SETBP1 ARHGAP26 DNMT1 ATP1A2 PIGW CXCL2 HROB N4BP3 CCDC150 POLA1 FXYD1 GPR3 ZNF358 FKBP9 PCMTD2 RPP40 ADAMTS10 TMEM38A CCDC80 ALDH1A3 ORC1 SULF2 ADCY4 SP6 NUCB1 NUP58 KNSTRN CLU LAMC1 COL14A1 VSTM4 SGO2 PTGFRN DYRK1B PTGS2 KITLG MUC1 ADAM33 NCAPG CPA4 PTGIS RHOJ CHDH ERCC6 SLC25A23 IGFBP5 CAMK2A FOSL1 PTTG1 TTLL1 ACAT2 ZNF239 TIMELESS PNO1 CYCS PRXL2A SEMA5A SPRY4 CLGN SMC4 FIBIN DPT ITGA2 ST6GALNAC3 LRP8 ABCA2 ASF1B DEPP1 PRDM1 POU2F2 PCLO RASSF4 DNA2 DUSP5 FAM171A2 H1-2 ECH1 RCAN1 ABHD14A RGS11 SHC4 JAG1 THBS3 SYPL2 ADAMTS2 COXFA4L2 EPG5 NTN1 SEMA3B INPP4B RTTN KIAA0930 ADAMTSL5 CMPK2 CTSF PGGHG HGSNAT COL6A1 EMX2 LIPG DUSP22 SERPING1 SERPINF1 GALE ASS1 DCK CXCL1 MMP3 PRELP NUFIP1 VPS51 OGFRL1 ISLR S1PR2 KAT8 VSIR INSR SRSF3 CHORDC1 SLC27A1 ERMAP RRAD MCM8 LUM PRSS12 IL7R LACTB OAS3 COL1A2 OTUD6B ACBD4 EEF1A1 SLC22A4 FZD8 CD81 FAM167A GPR137C ZNF215 PI4K2B DDAH2 GDAP1 ZNF560 TJP2 COL4A5 DBF4 RCAN2 OLFML2A CDC14A LTBP4 DBP MT2A PLAC9 L1TD1 SVEP1 CTSA GMNN BEX2 TYMS CILP AFMID MTHFR PLSCR4 TAC1 TLCD2 ZDHHC11 COQ3 SPHK1 UBE2T SULF1 PHLDA1 RAD54B PARD3B CCN4 FCGRT COL15A1 THUMPD2 G2E3 HSPG2 OAS1 DUSP6 G0S2 MTF2 SYNGR1 LRRC32 SOX9 ESM1 DOCK2 NACAD GAA SPRY1 GINS3 SCG2 ZNF442 PODXL FILIP1L CTH MAN1C1 FIGNL1 CFAP251 MXD4 LIG1 A4GALT DHRS2 ELFN1 ITGBL1 KNTC1 NOC3L POMGNT2 ETV4 CENPU GRIN2A PSMG1 MEGF8 EIF4B CERCAM HMGA2 NR4A2 PTK2B SAMD11 MELTF CCN5 ABHD3 IL17RD IFI44L TFPI2 CIP2A SGSM2 FABP5 AGMAT ZWINT NOG BIRC3 SMPDL3A PNMA2 ST6GALNAC6 ETS1 PSAP SNED1 GALNT18 ZNF423 F10 ECM2 THBS2 KCNQ5 ADAMTS7 H3C4 CXCL3 SYT14 YPEL2 TRIM55 NUAK2 FBLN2 GRN SLC6A15 RRP9 SLC20A1 PRR5 MYH11 CCL5 ARHGEF25 TIPARP STRIP2 UNC13A COL13A1 KCNJ15 FAXDC2 SPAG5 BEST3 COL5A1 BEX1 EXOSC8 BNC1 COL17A1 CDC6 RNASE4 PPL TCF7L2 MYBL1 H2BC11 DEPDC1 TIMP2 RSAD2 LAMB2 OASL DCN CSE1L LYSMD2 PMAIP1 MLPH CTXN1 STIL FLT3LG SAMD3 SECTM1 CLEC3B DNAH3 RHBDL3 LPXN LIN9 IFI6 EGF HMMR STAT5A EXOSC9 SLC22A17 C2 AURKA MMP2 CBX7 KMT5C ATF3 C5orf34 TIPIN PDCD4 ABHD14B EPHA2 YPEL3 LRRK2 TMEM240 CCDC15 PLXDC1 IL13RA2 WDHD1 TMEM38B HERC5 MMP1 HSPH1 ZWILCH ZCCHC24 MBP GUCY1B1 TSPOAP1 TGFBR3 BMAL2 CHAC2 CYBRD1 INSYN2B RRM2 ABHD8 DTYMK GPX4 LETM2 SLC35F2 IL21R LRP1 GLIS2 CCDC66 MAN1A1 SLC35G2 NOP53 DDX39A LAMA2 CREB5 MFAP4 PALM CA11 MANSC1 CLDN1 TTC28 FOXP2 CRYL1 C4orf33 HELLS CBLN3 SEMA3D AVL9 CPZ HBEGF PTPRN DUSP2 ZNF367 ADAMTSL4 WRAP53 BARD1 CFI RABGGTB SLC8B1 SPARC ANGPTL2 DNAJC25 SLCO3A1 TRIM36 GLI1 TMEM154 PGM2 ACE BRIP1 CHRDL1 SLCO4A1 EREG KLC4 MFGE8 SSH3 XDH IRGM HCFC1R1 HRH1 PARPBP NRBP2 PKP1 F2RL1 ANP32E DHRS3 CYP1A1 TOE1 CRTC1 HERC6 NAMPT LTBP3 SOD3 EVI2B IGBP1 ABCA6 CDCP1 SATB1 TDRKH OSGIN1 TCTN1 RGS10 TNXB PBXIP1 PAQR4 JUP RFC2 BMP1 SLIT3 HOMER1 ITGB3BP NETO2 KIF22 PCDH1 CPAP RBL1 SPOCK1 MTURN SLC22A15 DPF3 MSX1 NEFM CARMIL2 RAD54L SUMF1 CDON NOP58 SOCS3 ARHGEF39 PLD3 AK5 TRAIP AKAP12 RNF182 C1R ZNF804A COL5A3 PLCE1 COL6A2 FCRLA NDC1 ASPN CALCOCO1 SUSD4 CTSK WDR62 GRK5 MFAP2 PPIC CKAP2 RFWD3 CNIH3 COL21A1 SPP1 BRCA1 TRPA1 PDE3A PMP22 ORC6 C1S RASL12 ECT2
Column: ppat.1012426.s016.xlsx-ctrl_vs_untreated_d9-12-SYMBOL

Genes (573): EIF4B G2E3 ZWINT COL3A1 EVI2B DNAH3 TRAIP FAM171A2 GALNT16 SLC6A15 ISLR CXCL2 L1TD1 DHRS3 E2F7 THUMPD2 THY1 HERC5 EXOSC9 COL6A1 SETBP1 CLGN OLFML2A OAS1 TRMT6 AMT PLXDC1 SMC4 CLU EMX2 TDRKH PLPP3 LYSMD2 SPAG5 ST6GALNAC3 ADAMTS2 TGFBR3 TFPI2 ZDHHC11 STRIP2 C4orf33 LTBP4 BRIP1 MTCL3 CRY1 POMGNT2 RASL12 RGS11 GALNT18 SEMA3D SOCS3 DEPP1 ATF3 LRRN4CL DOCK2 LIF NTN1 ACAT2 ZNF239 SLC2A12 CXCL5 RHOJ CYP1A1 RFC2 PMAIP1 MAN2B1 IL7R DNMT1 MFAP2 GLI1 VPS51 ABHD14B PNMA2 FAXDC2 LRRC32 EVL SOX9 BMAL2 SULF1 CDKN3 TJP2 C1S COL5A1 HBEGF GDPD5 G0S2 PKP1 LPXN RRP9 IRGM S1PR2 GRK5 ECM2 TMEM154 CYBRD1 HMGA2 CLDN1 NCAPG SHC4 SLC22A17 SRSF3 KIAA0930 FBN1 NFATC4 FZD8 CRTC1 ZWILCH CTH IFI6 FAM167A LTBP3 RTTN CAMK2A IL13RA2 ARHGEF3 CHPF PCLO COL5A3 LIN9 ZBTB21 DCN HOMER1 THEMIS2 MCOLN2 ZNF804A GPR137C AVL9 UBE2T KNTC1 GRN PLBD2 CXCL3 LAMA2 SSH3 RNASE4 ANGPTL2 TIPIN SYT14 PTK2B DDX39A FOXO4 CDC14A DNA2 MFAP4 AGMAT ERCC6 KCNQ5 PI4K2B ARHGAP26 SATB1 CMPK2 PSAP BUB1 ABHD8 WDHD1 PTGFRN PALM SPDL1 WNT11 DCK SAMD3 NR4A2 MMP1 TMEM38A SPHK1 H6PD MBP CKAP2 NOP53 OTUD6B HGSNAT PCMTD2 MTF2 ABHD14A EREG COXFA4L2 KITLG N4BP3 COL1A2 NACAD ZNF423 ASPN DYRK1B H1-2 MYH11 TIMELESS DPT HSPA9 LRRC23 COQ3 PPIC ERMAP CPZ SYPL2 MXD4 H2BC11 HSPG2 ELFN1 PTGS2 STIL PRXL2A TLCD2 GDAP1 SLC8B1 PLSCR4 DUSP6 THBD CLEC3B SPOCK1 HSPH1 BKGD ACBD4 MELTF CTSF RRAD CBX7 WDR62 MAPK13 PTPRN RNF182 RFWD3 SLC22A15 NOP58 MUC1 PDLIM2 BIRC3 KCNJ15 LRRC37A2 COQ8A POLA1 PNO1 ACE SLC22A4 ETV4 FOXP2 BNC1 SGO2 YPEL3 WSCD1 FLT3LG NEFM TTC28 NAMPT ABCA2 GLIS2 SLCO3A1 RFC3 FCGRT FCRLA MAP10 PLD3 OASL EXOSC8 AK5 PBXIP1 MPP4 BEST3 LAMA5 GAA FOSL1 PDE3A MFGE8 C1R ALDH1A3 ADAM33 HMMR CCDC80 NUP58 MTHFR PCDH1 NDC1 ABHD3 ITGA2 ORC1 ASS1 TAF1D SPARC INPP4B CHAC2 SMC2 PODXL SLC35G2 KIF18A SLC25A23 NOG KLC4 CHORDC1 ADAMTSL4 CCDC66 APOO BEX1 ING4 INTS6 SCG2 CPAP HCFC1R1 TIPARP ZNF442 TP53I11 BRCA1 CTXN1 CDON FBN2 CDCP1 PTTG1 LETM2 IL17RD EPGN CCN4 SVEP1 EPG5 GRAMD4 MEGF8 DUSP5 NFIX KNSTRN SPRY4 RAD54L MX1 ARHGEF25 SERPING1 PRDM1 CCDC150 INSYN2B ADCY4 CTSA EEF2 KIF4A TMEM38B RSAD2 ZNF367 SLC20A1 RPP40 CHRD RBL1 CXCL1 CILP NUCB1 HERC6 EMC9 SLC35F2 CNIH3 C5orf34 PRR5 PAQR4 ABCA9 PLA2R1 MANSC1 PNPLA7 DTYMK BOC ORAI3 PDCD4 CCN5 SMPDL3A HRH1 LUM RCAN1 POU2F2 PTPN22 NUP35 F2RL1 FBLN2 FKBP9 OAS3 YPEL2 LAMC1 CCR4 PRELP SPP1 IFI44L COL14A1 PARD3B LIG1 LRP8 AFMID PTGIS MAN1A1 CYCS CENPU PMP22 TAC1 SLF1 COL21A1 WWC1 FXYD1 BEX2 PIM1 LRRK2 MEF2C RAD54B TCF7L2 TRIM55 TCTN1 ABCA6 PLCE1 CBLN3 ITGB3BP LRIG3 INSR NETO2 EEIG1 DNAJC9 IGBP1 DEPDC1 PGM2 COL13A1 DPF3 FIGNL1 VSIR SP6 CHDH WRAP53 MT2A SNED1 THBS2 SGSM2 XDH DBP ZCCHC24 SEMA3B TTLL1 F10 CTSK ADAMTSL5 ZNF560 CD81 SLIT3 TYMS C11orf87 SPRY1 ZNF215 RASSF4 CFD SUSD4 DNAJC25 GPATCH4 PSMG1 MYBL1 C14orf132 BMP1 OAS2 LIPG CPA4 SEMA5A SERPINF1 WDR4 DUSP2 KAT8 IGFBP5 CREB5 HSD3B7 ANP32E TMEM240 TOE1 SECTM1 CERCAM CIP2A OSGIN1 CA11 GMNN DUSP22 SULF2 UNC13A OSR2 GK XRCC2 ITGBL1 NUMBL TIMP2 NCF2 CARMIL2 KIF22 MSX1 SLC27A1 CHRDL1 IDUA COL4A5 EGF ST8SIA5 ECH1 GPAT3 COL15A1 DHRS2 RABGGTB TMEM161B RGS10 ALDH2 GRIN2A KMT5C RASGRF2 HELLS SYNGR1 CSE1L PGGHG NOC3L COL17A1 RHBDL3 CDC6 MCM8 ADAMTS7 RCAN2 FN3K ARHGEF39 PTK7 PRSS12 CALCOCO1 CRYL1 PARPBP HROB AKAP12 POPDC3 LACTB FIBIN MAN1C1 AURKA PHLDA1 MMP2 ZNF358 ORC6 GPX4 FILIP1L ETS1 NPL ESM1 COL6A2 SNX21 IL21R NUAK2 CFAP251 GINS3 SUMF1 TSPOAP1 LRP1 STAT5A ASF1B MTURN PPL BARD1 ZNF436 EEF1A1 THBS3 GALE FABP5 ATP1A2 MLPH ECT2 PKIG A4GALT EPHA2 ST6GALNAC6 ALDH3A2 VSTM4 TRIM36 CFI SAMD11 SOD3 H3C4 TRPA1 GPR3 SLCO4A1 GUCY1B1 TUBA4A NUFIP1 ZNF544 CCDC15 MINDY1 OGFRL1 HKDC1 DBF4 RANGAP1 PLAC9 LAMB2
Column: ppat.1012426.s016.xlsx-ctrl_vs_untreated_d9-12-ENSEMBL

Genes (310): HUNK CH25H GATA6 GLYATL2 ACSM4 PCDH10 HEYL MYO7B CD274 NAP1L3 ADRA1D TRAF1 GATA3 SAMD11 DUSP8 NR1D1 RND1 NPR3 CPZ GRIN2D ADGRG1 MSC PTPN22 CCDC80 OASL GRIP2 ELN PIK3AP1 COL4A1 TNFSF18 ZNF583 BMP2 EDNRA CCN4 SERPINB2 ACKR3 JPH1 HOXB9 CRISPLD2 FNDC1 NOXO1 RGS4 XYLT1 HOXC5 SIK1 MFAP4 NEURL3 SHISAL1 TGFB2 TSPAN13 PSG5 EIF5AL1 PENK UBL4B NUDT11 ADGRE2 GRIK2 AJAP1 XIRP1 FAM174B NREP EPHB3 PDGFD STRA6 MARCHF1 KIF21B ZNF438 KRT34 COL1A1 TAS2R14 MFAP5 LFNG CRYAB TEC PPP1R13L CFAP20DC ADM2 COL17A1 RGS16 CITED4 CDH6 TMOD2 B4GALNT1 ATF3 KRTAP4-12 AKAP3 DLX2 UNC13A ADTRP ELFN1 GPC4 SLITRK6 VGF AMIGO2 LIAT1 CFAP58 DNAH11 HTRA3 KCNH1 DUOX1 PTGFR ABCC9 DACT1 DCN SULF1 SLC35F2 HAPLN1 UBE3D OLFM2 TNFSF10 KRTAP2-3 RASL10B LRRC15 BAALC SLC45A3 MDGA1 KCNJ8 ENAM WNT2 SMAD9 SOCS2 FLG SLC6A17 TNFRSF21 ANKRD1 KCNT2 ACTC1 TRIML2 MYOZ1 TMEM52B APCDD1L SOX11 SSTR1 STING1 P4HA3 AKAP6 B3GNT5 GABBR2 KITLG CYP24A1 NKX3-1 ADAM19 SPINT1 LTBP2 AP3S2 PLCH1 FAM24B SYTL3 FSTL3 KCNIP4 TNF RHOD TGFA LPL DHRS2 SUSD4 IGFBP3 SLC7A14 KBTBD8 STX11 GAS7 BGN SMOC1 COL5A1 MASP1 TSC22D3 CRIP2 TRPC6 CCN2 ISLR SYT12 ARHGAP31 RASD2 NFATC2 RELN TCF7L1 EFR3B TENM2 NRK TNFRSF9 ALOXE3 TNFSF13B SGIP1 IL33R OR11H2 MEDAG ACAN IL33 SPON2 IFNB1 TMEM47 SLC49A3 VCAM1 NPTX2 MFGE8 ROS1 BNC1 THAP9 RHOB HKDC1 CCL5 PODN SLC19A1 JPH2 ACTA2 HSPB7 DSP SPP1 TREX1 IL21R FAT3 SCG2 GBP5 FRMPD3 GAL PLXNA4 SLC4A4 LYPD3 RCC1 ANGPTL4 LRRTM2 RDH8 TACR1 HOXD8 TNFSF4 PPP1R14C AFAP1L2 TGFBI SMAD7 KRT7 PMEPA1 CARMIL2 F2RL3 OLFML1 CXCL9 MAP2 GADD45A ABTB2 IFIT2 ELFN2 BMP6 HES1 A2M DIRAS3 SLIT3 TMEM62 BDKRB1 PTHLH MMP10 HHIP DPT SGCD SLC38A5 E2F7 CXCL12 RIPK4 NDUFAF4 KANK4 TAGLN3 PDE3A F2RL1 C3orf70 IL15 GDF15 FAM107A CRLF1 KIRREL3 SLC38A4 COL5A3 TYW1B SEMA7A ANO1 RTL9 FRMD4B ITGB3 IL1A TNFSF15 BATF2 NPIPA1 COMP RET IGSF10 EDIL3 ZNF296 NRCAM PRSS3 XG KCNJ15 PLCB4 ABTB3 EGR2 C6orf58 IRAK2 EPHB1 CNGA3 CCIN PDE1C CXCL11 ARC HAS2 TNIP3 GSTT1 MALL NCF2 MOB3B IL7R COL15A1 ATOH8 SORBS2 PLPP4
Column: ppat.1012426.s017.xlsx-1_YELLOW-x

Genes (307): PDE4C CLDN4 TMEM179 IRF7 GALNT3 DDX60L SAMHD1 HOXD10 LEF1 PTN FAIM2 APOL2 ARHGAP20 TRIM38 TP53INP1 SAMD9L TCF21 SPATA18 SERPING1 KIAA0040 THBD PGF SYNC APOBEC3G TRIM21 SNCAIP MAN1C1 PODXL CELSR1 SHFL TP73 CNIH2 RSPO3 HR HTRA1 SEPTIN3 RASGRP3 BMF MAMDC2 UBA7 ID2 PLEKHA6 THEMIS2 OTULINL FAM111B NCAM1 BEX2 FOXL2 ARFGEF3 ISM1 GRM2 CCNE2 GSAP ZSWIM9 RCCD1 SLC22A15 IFIT3 GREM2 FRMD3 TCF7 IL17RB C9orf40 SCUBE2 CDKN2D GBP4 ACTN2 TRIM5 ISG20 APOL3 SLC15A3 HOXD13 LGALS9 PSMB9 PTPN3 IRAG1 EXPH5 TGFBR3L CHDH DMKN USP18 HERC6 HACD1 NLGN4X PLSCR1 ERAP2 INPP5D ITIH5 CYP1A1 APOBEC3F PDE8B HDAC9 TAP1 BEST3 NPAS1 TMEM200B FGF7 KCTD7 HES4 SP110 CLDN23 KLHL24 INSC ALX3 DNAH3 IFI44L YPEL3 IRF9 ORAI3 HLA-B C1S ATP2A3 LIMS2 ALS2CL RAB27B FAM184A EFS IFI35 PLCXD3 ADIRF SCN9A ADAMTS5 TRANK1 IFITM1 HLA-G LYL1 TMTC1 GRHL3 IFI27 SIX2 PARP10 TDRD7 EFHD1 HOXD11 SLC22A3 PARP14 RNF157 ISG15 APOL6 N4BP3 MX1 KISS1 CCDC148 GBP1 IFI44 PBLD PRKG2 RAP1GAP PSG2 PAPPA CYP27A1 RIGI TOP6BL RBM43 FBLN7 ANGPTL1 FILIP1L DHX58 IFI6 EIF2AK2 IGFBP6 SAMD9 HLA-C VAMP5 TRIM14 DNLZ UBE2L6 CHRD PM20D2 NPTX1 LRRN3 EEF1A2 OAS3 SLC25A40 CEACAM1 PGM5 MDK BRME1 OLFM1 MX2 OXTR ID4 LYNX1 TAF7L BRI3 PLAAT4 SNAPC1 IFIT1 LY6K HELZ2 KRTAP1-5 NMI TRIM22 NUPR1 ZNF185 STAT1 PAQR4 RASEF APOE CASP1 CALHM2 ST6GALNAC2 ETV7 PARP12 TNFRSF10C THNSL2 ABI3BP CES3 DDX60 PAPPA2 RSAD2 CMPK2 NKAPL LOC728392 CYGB SETD6 SYBU TCF19 MEGF6 KLHDC2 TCEAL7 C1orf216 MEX3D KLF11 RHBDL3 CHRM2 VIT KLHDC7B FBXO32 FGFR3 ACSS3 SYNPO2 TYMP EPSTI1 SYCP2 TNFAIP3 RIBC2 TLR3 STAT2 DHRS3 ALDH1A1 TAGLN MAMSTR HLA-F FAABTP SETD9 FOXL2NB DTX3L BST2 OAS1 FOXQ1 SAC3D1 HERC5 APLP1 DMC1 LRRK2 APOL1 PARP9 NXPH3 SYT1 CAVIN2 C1QTNF2 EYA2 PXMP4 NCKAP5 KLHL22 CTSF GMPR GAL3ST4 BIRC3 OAS2 MELTF CNPY4 KRT19 CACNA1G ABCA7 SECTM1 ANO4 LAMP3 CXCL10 IFIH1 GBP3 CRIP1 MXRA5 WFDC1 SEPSECS ZFPM2 TCEA3 LRRCC1 C1QL1 SAMD14 PRDM5 USP51 CNTN3 LBH XAF1 CTF1 NEURL1B KCNK1 RTP4 PDZD2 SLC12A7 SVIP FBXL16 CASP8AP2 NPIPA5 PLEKHA4 TRNP1
Column: ppat.1012426.s017.xlsx-2_DARKBLUE-x

Genes (195): ACO1 SAPCD2 CLEC3B ERCC6L CXCL2 SP140 CKS2 LMOD1 DLL4 QPRT GRIA1 POSTN CFH ARHGAP11A PTGS2 SACK1D ASPM TDO2 CCL11 C10orf105 BUB1B CD82 SNN HNMT CILP KIF18B CCNB1 TRAIP NAMPT HHEX CILP2 LRRC17 CDCA3 NR4A1 PLAT MIS18A ASS1 TNFAIP2 EFEMP1 GDF6 LRIG1 MTUS1 KCTD4 PYROXD2 IL1B PIMREG ACKR4 ASB5 IGFBP5 CSF3 PPL PLK1 RPL37 GNAO1 LRRC32 PRUNE2 ANOS1 RPS28 SHROOM2 COL3A1 AURKB SPC24 ADORA2B ABAT DEPDC1 DLGAP5 QPCTL NCAPH POLR3G POU2F2 BDKRB2 L1CAM HPSE2 C3AR1 DENND2A IGDCC4 SAA1 IGFBP2 CXCL8 C1QTNF1 MEX3A CXCL3 NDNF PTGIS CCL8 CCL20 NFE2L3 ZC3H12A ALPL TMEM158 AURKA OSTC RIPOR3 MDN1 MMP3 EHF ITGA7 EPHB6 OLFML2A FOXE1 IQGAP3 C3 CASS4 SERPINF1 PPP1R14A SCAMP5 TRIP13 H1-2 EGR3 FABP3 PDLIM4 TMEM171 AMPD3 C1orf115 ENPP2 GUCY1A2 APOD H2BC12 G0S2 SEMA4G MMP9 CSF2 LRRN4CL CD36 TROAP CXCL1 NR4A3 GPR155 CLDN11 CCL7 SOD2 ADAM33 SELENBP1 USP44 ICAM1 PDGFRL GXYLT2 GDF5 BIRC5 MME SPINT2 SRGN FOSB GALNT5 RPL38 PTGES CCL2 FAM20A TNFRSF1B PLPPR4 IL6 ADAM8 SLC7A4 LPAR3 MAF TM4SF1 CXCL5 PSG4 CXCL6 WNT2B RPS25 RARRES2 CADM4 MMP13 UBE2C SNRPD2 KIAA1217 STMN3 COL10A1 CYP7B1 RPS29 KIF20A HGF CCNA2 APCDD1 CYTL1 MKI67 CPA4 LCP1 PLXNC1 LOXL4 EFNB3 CDC42EP5 CEBPD ACP3 CDC20 SFRP1 PDPN CEMIP RGCC MEST NFKBIZ CHI3L1 PTX3 SCD
Column: ppat.1012426.s017.xlsx-3_DARKORANGE-x

Genes (138): UTP18 CYP26B1 TRPA1 MYOCD SRD5A2 CDCP1 EOLA2 MRPS17 PLAC9 NDUFAF2 SCN4B IGF2 FGGY CLEC2B NUP210 SOD3 SESN1 LAMA1 UPF3A GRAMD1C EIF1AY EVI2A TMEM35A S100A6 CENPF PIGB AIF1L BEX1 TBC1D8 BCLAF3 UQCC4 NDUFA3 SCN2A SFRP2 MGARP PTPRN CHCHD7 CORO2B PREX1 ALDH1A3 FAXDC2 PFDN5 GBP2 NDUFA1 NUDT1 ITGA8 NAT14 KIFAP3 COXFA4L3 AK6 TCEAL4 STC1 RCAN2 LTBP1 NR4A2 CHEK2 MMP12 RIPOR2 ZNF43 ZNF254 RPS12 DBNDD1 BHMT2 GAS1 PAPLN ZNF778 PRXL2A ZNF33A TNNT1 SLC6A15 RASGRF2 TMCC3 FABP5 COA8 SLFN13 DOCK4 PRDM8 PKIA GEMIN6 CPXM2 CPXM1 COA5 MFN1 ABCA8 PPP4R4 COL4A6 ZDBF2 MTRFR KYNU RGS2 MOK CLCA2 UQCRQ ACP7 SSB SNRPG GAP43 TOMM7 CD74 TRABD2A PLAU ATP5ME CETN3 RASSF2 NSUN6 MCRIP2 MRPS9 OARD1 TSEN2 MCTP1 TNFRSF11B PTTG1 RPL22L1 PBXIP1 CCDC77 CA12 KCNJ2 CLGN MMP1 PET100 CRABP2 SYNE2 SAMTOR NTSR1 H2AZ2 ACTG2 ST8SIA5 CLDN1 PFDN6 CNIH3 TMSB4X ATXN3 VWA5A CFB GPR4 RGS5 COX7B TFPI2
Column: ppat.1012426.s017.xlsx-4_DARKMAGENTA-x

Genes (128): TRIML2 MX2 SERPING1 RSAD2 PSPC1 IRF1 IFITM10 COLEC12 ZNF175 IFIT5 ITGAM TIFA CCDC92 TRIM56 IRAK4 IRF2 ABCC9 SAMD9 TRIM26 UNC93B1 TRIM35 TNFRSF14 N4BP3 PLSCR1 ALPK1 TICAM1 IFIT2 DDX60 POLR3A CXCL9 C1R AIM2 STAT1 BST2 IRGM DDIT4 IFITM2 DDX60L MAP3K14 PML APOBEC3F TRIM25 OASL ZC3HAV1 NCF2 GBP1 SSC5D FES OAS2 MOV10 IFI6 CORO1A IRF7 APOBEC3G RTP4 ISG15 DTX3L TLR3 IFIT1 TRIM21 B2M APOL1 IL23A ZNFX1 GBP3 IKBKE SAMHD1 PTK2B MYD88 OAS1 ISG20 ATP1B1 PRKD1 SLFN13 DHX58 PARP9 HLA-B TRIM5 MAP3K5 PARP14 IFITM1 HLA-C NLRX1 IFNB1 IFI44L NLRC5 IRF5 IFI16 APOBEC3D MLKL IRF9 IFNA1 SUSD4 F2RL1 TRIM22 IFIH1 MID2 NEURL3 HERC5 C1S PMAIP1 CASP1 SLFN11 IFI35 STAT2 MX1 IL33 IFI27 N4BP1 IL34 KCNJ8 SLC15A3 TRIM38 OPTN HLA-E RIPK2 TRIM14 OAS3 CSF1 IFIT3 HLA-A IL6 RELB TREX1 IFITM3 EIF2AK2 GSDMD CASP4
Column: ppat.1012426.s019.xlsx-ISGs_from_figure_2-GO_terms_Innate_Immune_response_Response_to_virus_Defense_response_to_virus; ppat.1012426.s019.xlsx-ISGs_from_figure_2-Unnamed_1

Genes (95): MX2 IRGM SEMA5A TRIM14 OAS3 C1R EIF2AK2 ATP1B1 ISG15 IFITM1 MID2 IRF9 CXCL12 SERPING1 HLA-C IFI6 SAMD9 SEMA3B IFIT5 TREX1 APOBEC3F TRIM21 APOL1 IRF7 TRIM22 IFI35 ALPK1 PARP10 TAP1 IFIT1 ZNFX1 OPTN PLXNA3 IFITM3 IFITM2 DDIT4 ABCC9 MX1 IL33 PML SAMHD1 CHRM2 IFIT2 IFIH1 IFI44L DDX60L CCDC92 STAT2 GBP3 TRIM38 IFIT3 RSAD2 SEMA6D IRAK4 TNFRSF14 APOBEC3G HLA-A PARP9 IFITM10 RTP4 FLRT3 KCNJ8 B2M PARP14 CYP1A1 HLA-F TLR3 DTX3L PTK2B HERC5 C1S OAS2 SLIT3 OASL IFI27 UNC93B1 HLA-E HLA-G NLRX1 PLSCR1 TRIM56 PRKD1 PDGFA SEMA3D COLEC12 TRIM35 OAS1 SSC5D FLRT2 HFE STAT1 DDX60 HLA-B SLC15A3 XAF1
Column: ppat.1012426.s019.xlsx-ISG_from_figure_3B-Unnamed_1

Genes (52): TOP2A POLQ UBE2C BRI3BP LMNB1 LRRC8B AGPAT5 SLC39A8 MARCKSL1 PBK KIF14 KIAA1217 AUNIP NRGN CDCA2 RFC5 RFC3 TMEM97 TCOF1 WDR12 CA12 SUV39H1 POLR3G TRIP13 MAD2L1 KIFC1 HJURP SEMA6B POLD1 CHAF1B GOLM1 CENPM FAM216A CDCA7 RPA1 ACSL5 TROAP CCNA2 OIP5 MCAM AURKB DBF4 CDCA8 ARRB2 KIF23 KIF20B GINS4 TOMM40 TIMM21 FXN MIS18A ABCE1
Column: ppat.1012426.s019.xlsx-Interferome_sT_up_3dpt-Ensembl_Id; ppat.1012426.s019.xlsx-Interferome_sT_up_3dpt-Gene_Name

Genes (70): POLR3G CDCA2 MARCHF3 CXCL5 CDCA8 MT2A CCL2 TNFRSF10D FAM216A KIAA1217 KRTAP2-3 RGS17 SH3BP1 HPSE STXBP6 RFC3 GINS4 ARRB2 HSPA4 RHBDF2 ZC3H12A CCL7 CH25H CARD16 ICAM1 NRGN TNFAIP6 SLC39A8 LRRC8B SORD ABCE1 NETO2 LYN AGPAT5 WDR12 MAD2L1 PDPN FJX1 ACSL5 PDXP FXN CA12 LMNB1 BRI3BP PARP8 DOCK4 MTUS1 DBF4 SLC18B1 BCAT1 TMEM51 PTPRE RGS10 GALNT6 IL32 CAMK1D AUNIP MARCKSL1 IL6 MCM10 TOMM40 SEMA6B RPL17 CCL20 GOLM1 ST6GAL1 BAK1 CDCA7 CDCP1 PBK
Column: ppat.1012426.s019.xlsx-Interferome_sT_up_8dpt-Ensembl_Id

Genes (71): LRRC8B GOLM1 NRGN MT2A PARP8 CCL20 BRI3BP LMNB1 STXBP6 FAM216A RGS17 HSPA4 CDCA8 PDPN BAK1 AUNIP NETO2 CDCP1 RGS10 CCL7 TNFRSF10D SOD2 CA12 MAD2L1 SH3BP1 KIAA1217 ICAM1 CXCL5 TNFAIP6 GALNT6 CAMK1D ABCE1 HPSE TOMM40 AGPAT5 PBK DBF4 POLR3G ZC3H12A GINS4 IL6 SORD BCAT1 MTUS1 WDR12 MARCHF3 KRTAP2-3 RPL17 TMEM51 SEMA6B CCL2 RHBDF2 MCM10 ACSL5 FXN FJX1 IL32 LYN SLC18B1 CH25H PTPRE CDCA2 MARCKSL1 CDCA7 CARD16 RFC3 ST6GAL1 SLC39A8 ARRB2 PDXP DOCK4
Column: ppat.1012426.s019.xlsx-Interferome_sT_up_8dpt-Gene_Name

Genes (150): C1S ELF1 IFI35 PHF11 SLC25A28 RBM43 PTGS1 APOBEC3G ISG15 DKK1 PPM1K TRIM21 MOB3C STAT1 PSMB9 EPSTI1 RSPO3 RGCC KRT19 HLA-E LRCH2 HLA-C TSC22D3 PAPPA KRTAP1-5 ATRIP SGCB TAP1 ALPK1 UBA7 MTMR11 SOCS5 TDRD7 TRIM14 MUC1 GBP3 ZNF467 PPP1R3C TRANK1 HLA-B SIGIRR SERPINB1 MN1 IFIT1 KLF11 PCK2 FBXO32 VAMP5 SETDB2 CMYA5 DDIT4 KLF12 PLSCR1 B2M HLA-F IFI6 SLC4A4 TNFRSF14 HSD3B7 VAMP2 NPTX1 FAM131A EIF2AK2 PTGIR ZFP36 PENK TIMP3 NTM CNTN3 STAT2 KLF4 SAMD9L PML APOL3 PRKD2 DDIT3 TLR3 SECTM1 APOL6 RNF213 CIMAP1B GMPR CREBL2 SLC15A3 SYNC IL33 LY6E APOL1 PARP12 FST CREBRF PLCB4 TCF21 PARP9 C1R PARP10 TRIM56 PSMB8 KRT7 ZNFX1 APOBEC3D IFITM3 KRT15 CD68 DPYD MSX1 UBE2L6 PARP14 SAMD9 TREX1 SPRED3 TRIM22 ANO4 SAMHD1 C1RL BDNF IFITM2 SP100 AK5 SMIM14 TMEM62 RAB3B FBXO6 TYMP GAL3ST4 DTX3L HLA-G XAF1 GJD3 IFITM1 NMI SERPING1 TRIM38 OPTN SLFN5 SLC16A4 ANGPTL1 APOBEC3F GBP4 GRIP2 SP110 IFIT5 UNC93B1 IRF9 FLT3LG CCNDBP1 FLRT2 PARD3B DDX60 APOL2
Column: ppat.1012426.s019.xlsx-Interferome_sT_down_3dpt-Ensembl_Id

Genes (151): CCNDBP1 CREBL2 GMPR SLC4A4 IFIT5 TYMP SERPINB1 PARP9 SECTM1 PTGS1 ELF1 PARP14 MN1 PAPPA TLR3 LRCH2 SP100 HLA-B KLF12 IFIT1 SLFN5 FST SYNC SAMD9L TSC22D3 ALPK1 SGCB HLA-E ZNFX1 SPRED3 TREX1 PARP12 TRIM22 IFI6 EIF2AK2 ISG15 PCK2 NMI CNTN3 HLA-C GBP4 IRF9 GRIP2 TRANK1 IFITM2 SLC15A3 SLC25A28 CIMAP1B HLA-G SERPING1 SAMD9 IFITM1 IFI35 KRT7 TNFRSF14 PTGIR APOL2 NTM SOCS5 ANGPTL1 DTX3L AK5 RBM43 SAMHD1 DPYD VAMP5 SETDB2 TAP1 DDX60 B2M IL33 OPTN SLC16A4 PPM1K SMIM14 PRKD2 SIGIRR GJD3 TRIM14 RGCC ZFP36 CREBRF PARP10 FLRT2 KRTAP1-5 APOL6 STAT2 MSX1 HSD3B7 ZNF467 CD68 TCF21 TRIM56 RSPO3 TIMP3 GBP3 FLT3LG DDIT4 FBXO32 APOL3 PSMB8 UBE2L6 DDIT3 UNC93B1 PARD3B RAB3B RNF213 UBA7 PSMB9 IFITM3 PML ATRIP PPP1R3C C1R CMYA5 APOBEC3F PLSCR1 KRT19 PLCB4 BDNF KRT15 XAF1 C1S APOBEC3D SP110 APOBEC3G TDRD7 MTMR11 HLA-A TRIM38 PHF11 MUC1 TMEM62 C1RL STAT1 NPTX1 FAM131A KLF11 DKK1 GAL3ST4 TRIM21 APOL1 ANO4 KLF4 MOB3C EPSTI1 VAMP2 HLA-F LY6E FBXO6 PENK
Column: ppat.1012426.s019.xlsx-Interferome_sT_down_3dpt-Gene_Name

Genes (184): IFI6 PDGFA CMYA5 MX1 BMAL1 PSMB8 HLA-B DDX60 HSPB7 KRT15 STAT1 PLSCR1 IFI27 SLC6A9 PCDH7 OAS1 IFIT3 COXFA4L2 VEZF1 SSTR1 PTH1R RTP4 SLC15A3 STOML1 FLRT2 NDRG1 ANGPTL1 APOL6 CMPK2 ATRIP KLF11 XAF1 LY6E BOC ATP10A ISG15 ACAN PARD3B TRANK1 SLC9A9 VAMP5 TAP1 DTX3L EDNRA IRF9 IL15 BDNF ZNF536 DKK1 HLA-F TNFRSF14 SECTM1 TRIM14 TMEM140 IFIT2 IFI44L SMIM14 NUAK1 IFIT1 SLC4A4 PHF11 CD68 CDHR5 NPTX1 MDK IFITM1 STAT2 IFIT5 PCK2 OAS2 PLEKHF1 SAMD9 TREX1 APOL3 RSPO3 SOCS2 CBX7 FGF1 ANO4 HECW2 PARP14 VAMP2 KRT7 FBLN1 IFITM3 SLC1A1 AMPH EFNB2 SLC25A28 C1RL KRTAP1-5 C1S TSC22D3 TXNIP DPYD SIGIRR PLCE1 GAS7 C1R SERPING1 HERC5 SCYL3 PLCB4 FRAS1 HERC6 HLA-G ETV7 DDIT3 FLT3LG HSD3B7 SSPN DGKZ SAMD9L OXTR MUC1 ARHGAP20 CNTN3 MTMR11 IFITM2 LEPROT B2M PARP12 GAL3ST4 SERTAD3 S1PR1 MAN1C1 GBP4 EPHB1 MID2 PRRT2 STX11 PTN CHAC1 ID4 SETDB2 TIAM2 PTPN21 GREM2 KLF4 FLRT3 PMEPA1 CLDN23 TYMP ELN TRIB3 PARP10 HLA-C MAP2 JAG1 DIO2 PENK TDRD7 ALPK2 ATP1B1 RBM43 MX2 EPSTI1 FAM131A MSC PARP9 AK5 HES4 SYNC FBXO32 ALPK1 STING1 CREBRF POPDC1 RSAD2 MN1 GBP3 IFI35 CIMAP1B SERPINB1 CRISPLD2 ASNS RNF213 IRF7 MEGF9 AADAT KRT19 SAMHD1 APOL2 SGCB
Column: ppat.1012426.s019.xlsx-Interferome_sT_down_8dpt-Ensembl_Id

Genes (186): ISG15 CBX7 PHF11 IFITM1 GAS7 DDX60 ALPK2 DDIT3 CREBRF ANGPTL1 EDNRA NPTX1 IFIT2 ASNS RSAD2 GBP4 AADAT HSPB7 PCDH7 HSD3B7 OAS1 HLA-A VEZF1 GBP3 LEPROT IFI44L IFIT1 ZNF536 ATP1B1 BMAL1 NDRG1 HECW2 CNTN3 TYMP PARP10 FRAS1 HERC6 MTMR11 PMEPA1 CMPK2 HLA-B MX2 PLCB4 MN1 SLC9A9 RNF213 STOML1 MDK FBXO32 NUAK1 SERPINB1 SMIM14 PARD3B IFI35 KLF11 HERC5 HLA-C FBLN1 IFITM3 SLC4A4 TDRD7 TNFRSF14 ATP10A TIAM2 PRRT2 MEGF9 TRIM14 PSMB8 APOL3 PLSCR1 TREX1 DPYD LY6E MSC KRT19 KLF4 PTN RBM43 EPHB1 XAF1 APOL6 FGF1 ATRIP VAMP5 B2M ARHGAP20 TXNIP STAT2 IFI27 IRF9 JAG1 ACAN SERPING1 MAP2 PLEKHF1 FLRT2 SLC15A3 EPSTI1 CLDN23 DGKZ ETV7 POPDC1 SECTM1 C1RL IL15 DIO2 SLC25A28 CRISPLD2 BOC PARP14 AMPH MID2 C1S TRANK1 SERTAD3 SOCS2 MAN1C1 SCYL3 KRT15 IFIT5 STAT1 GAL3ST4 SYNC TSC22D3 IFIT3 TAP1 DTX3L VAMP2 FAM131A FLT3LG SLC1A1 STX11 OXTR CDHR5 AK5 PCK2 KRTAP1-5 HES4 PTH1R MUC1 TMEM140 OAS2 EFNB2 SAMD9L SETDB2 C1R RSPO3 CHAC1 SSPN SGCB COXFA4L2 BDNF FLRT3 IFITM2 ALPK1 PENK TRIB3 IFI6 GREM2 MX1 RTP4 KRT7 SAMD9 PLCE1 ELN HLA-G ID4 CIMAP1B APOL2 IRF7 PARP9 PTPN21 DKK1 SIGIRR STING1 SAMHD1 CMYA5 SLC6A9 S1PR1 PAGR1 ANO4 PDGFA SSTR1 CD68 HLA-F PARP12
Column: ppat.1012426.s019.xlsx-Interferome_sT_down_8dpt-Gene_Name

Paper: PMC11333005 (part 1 of 2)
